Paper: PMC12705686
Source: Rummagene, which extracts columns of genes from supplementary tables. Genes are given as human symbols even where the study used another organism, and not in the table's order.

Column: 41467_2025_64688_MOESM1_ESM.pdf-54-gene_name
Genes (23): CRELD1 MCM5 CACYBP EIF4E3 LTBP3 ACADL CDC20 ZNF200 TBXAS1 SLC30A3 NLGN2 WAS CCDC120 DNAJC4 MCM6 SDHA NOLC1 C1QL3 MCM4 ZBTB46 PIF1 PIP4P2 MCM3

Column: 41467_2025_64688_MOESM1_ESM.pdf-56-UBE2E3
Genes (5): CXXC5 ANGEL2 ARL6IP1 RARG JUP

Column: 41467_2025_64688_MOESM1_ESM.pdf-57-ABAT
Genes (10): SMTN ZNF583 MT-CO3 NF1 EGFL8 UHRF1 DHFR SMG5 AGER ZBTB14

Column: 41467_2025_64688_MOESM4_ESM.xlsx-S-phase_markers_RPE1-Unnamed_2
Genes (51): MDN1 MXD3 NUF2 PLK1 RAD51 PAPSS2 TTI1 GTSE1 CLSPN BUB1 MSH6 SLBP ARL6IP1 CDCA7 DIPK2A DOCK10 PDGFC TMEM268 CDC25B KIF22 CDC25A PELI3 ZC3H18 CDKN2D CASP2 TMEM81 RPRD1B CDCA2 EEF2KMT RNF152 E2F2 CCNE2 EFNB2 MCM10 SHPK CCNF HSPA1B ZMYND19 RGCC AURKB SHQ1 DEPDC1B BRD8 COG7 KIF2C STARD9 INCENP HERC2 SEC16A MKI67 C6orf120

Column: 41467_2025_64688_MOESM5_ESM.xlsx-Informative_genes_hTERT-RPE1-Haplotype-specific_informative_genes_from_hTERT-RPE1_identified_by_scRR-seq_total_1878_genes_after_removing_those_on_chr10
Genes (1823): HUS1 NSMCE1 TRIP10 C6orf89 UGGT1 IFT54 SART3 HLTF NUCB2 FOXJ3 WNT5A NUP50 ARHGAP35 SPOUT1 B4GALT1 DLST WSB1 NCR3LG1 TMEM97 EVA1A RETREG2 UGCG CKAP4 CAV1 MPC1 CLINT1 PDPR MANBA MAGED1 USP40 MYO1B XPO6 AKT1 SLC25A46 USP47 LANCL1 ASPM BRI3BP ATG2B TPRA1 TAP2 RPSA FANCI HIGD1A ADGRL4 LBR RPTOR DAP SYNM SLC35F6 TLK1 NIPSNAP2 CCDC86 DNAAF5 EIF4E2 CCDC50 HEATR1 MRPS2 MED24 CPOX PARP1 KLHL21 KIF14 ACTR3 NDUFV3 MR1 ASB1 LYRM7 DAD1 FAM114A2 USP9X TMEM132A ANKIB1 TTC21B SFT2D1 SCAF11 NR1D2 QSOX1 GBP1 RBBP5 DCBLD1 NPC1 ACTR2 SLFN5 BTBD7 TRNT1 TES LDHA TDRP MAN2B2 CLOCK FAF2 SNAPIN GMPS TOR1B PLCXD1 CUL4A OTUD4 FLII MRPL19 CHD2 MAP3K20 RPL7L1 SLC41A1 RPAIN DPYSL3 EFEMP1 RANGAP1 RBM6 DIXDC1 NIN LAMP2 SH2D5 SLC25A38 LRRC47 WDR45B URB2 RELN RNF213 GTF3C4 PDIA6 CCP110 ELK3 EHD4 TPT1 ATG4B ERBIN NCEH1 PEG10 CHPF EPS8 FGFRL1 DAZAP2 H4C3 YY1 ERI1 LPCAT2 ORMDL1 NF2 NSFL1C DYRK1A SF3A3 NUP205 TMEM222 GPATCH2L GUF1 TSR1 GTF3A PCNA NCS1 PFAS SRA1 CORO2B CDC42EP3 PPP2R5A AFG2A SCYL1 MARCHF6 SPRY2 SOAT1 CDYL2 TCF19 OBSL1 CLMP GNPDA1 PAM IVD ATAD5 AP2A1 TSPAN17 TNFRSF10D PKP2 MACF1 CAPRIN2 SMTN PRPSAP1 LIMD1 CERK RAVER1 YWHAH PSMB6 OGFOD1 FMNL2 KPNA2 EPHX1 SEC22C ATP6V1C1 DHX37 OSBPL3 RTF1 EXOSC8 AFAP1 SLC7A1 ARHGAP11A CREB3L2 NIPAL3 RABEP1 CDK5RAP3 RFWD3 PSMA4 P3H1 POLE BTBD6 BUD23 SEC31A RAP2A ARHGEF10 CSPG4 AHNAK2 HJURP LCLAT1 PKP4 NME2 PPP4R1 RNPEP VANGL1 TEX10 NUBP2 DDA1 VCAN NPDC1 DNAJC13 OGDH KDM2B SLC8A1 ATP2B4 DSG2 CHRAC1 KLHL36 CNP FGF2 MMP14 RABL6 DYNLL2 ZNF142 MPDZ SMG9 SNW1 MRPL58 SMG6 FARP1 SRPRA LNPEP KLHDC10 KIAA1549L ETAA1 PDCD6IP TOR1A PIEZO1 UBE3B TMEM107 BOD1L1 TCTN2 DNMT1 CDH6 MAST2 HGS EIF2S3 BLVRB IGF2R CCHCR1 ATP1B3 CREBBP FKBP1A CCBE1 MELK PNO1 ELOVL6 NLN KRT10 EPHB4 BDP1 MRPL44 TRERF1 RHNO1 PRKAR1A ACTN4 CACNA2D1 C11orf24 AMIGO2 MCC HMGA2 NUDT21 TMBIM6 NOP53 SCN9A ZNF317 MRTO4 MRPL35 UBE2R2 PIGG RFC1 KIAA2013 PICALM HLA-B TBC1D2 FSTL1 LRPPRC GAPVD1 TNPO2 RTF2 SLC38A2 ANXA6 RAB2A POGLUT3 MPZL1 HOOK3 SRRT LIG1 REST YARS1 RPS16 PRPF4 POLRMT NT5DC3 UBE2I SLC35A4 GALNT7 SLC44A2 UGGT2 DCAF12 UTP15 CCDC93 AKAP9 SFT2D2 GATAD2B POP4 PSMD3 CCPG1 SMIM13 MATN2 NQO1 RCOR1 TOPBP1 TBC1D4 EIF3L SCRN1 ITGA1 TMF1 SQSTM1 MRPS26 SMG7 RIOK2 FAM120AOS GCSH DDOST NINJ1 CNN3 USP19 UBE2L3 SAR1B UQCRC2 MCM5 BTBD2 DDX17 LPAR1 UBB TRAK1 PSMF1 TUBB DCPS PRKDC ECI2 GJC1 PUM3 ZNF451 NAT9 NXF1 MAP3K2 TBC1D16 PGM2 LRRC58 DIAPH1 MAPK1IP1L MRPL13 ACADM DOCK10 EMP2 NFATC2IP PTPRK NDST1 EXOC8 ARSB STXBP5 PER3 MDM4 PNPT1 NMNAT2 FASTKD4 TGFBRAP1 SPOCK1 TRIP6 HDAC3 FRMD6 TRPC1 SEPTIN2 EVI5 BUB1B PLCD3 LTBP1 ATP8B1 SAMM50 ATP6V1A DDR2 ZYG11B CMKLR2 NFAT5 ARHGAP1 FDFT1 PSRC1 ITGA11 SERPINB6 DTYMK DAP3 MRS2 NAV1 SEC24B BARD1 CENPF WWP2 H6PD SLX9 GUK1 IST1 RPP14 RPA1 ARCN1 LBHD1 TACC1 STX16 PSMB7 KDM5A PLCG1 TMEM44 KBTBD2 PGM2L1 MTG2 BCR CAB39 NOM1 MAP4 MEAF6 AHCTF1 FBXL4 GFM1 MTOR DYNC1LI2 H2AZ2 CITED2 UTP20 ISCA1 E2F7 NEK4 TPD52L2 SRPX NNT PLXND1 UBAC1 INTS11 POLR1D CHML FUS ALDH1B1 CHRNB1 MGAT5 TYW3 PYCR2 PHLDB2 PREX1 SNRNP40 STAT6 ASPH STARD7 MFAP3 WLS BRWD1 RTCB RAD54L MAF1 MANEA ARHGEF40 LAPTM4B CNTROB IP6K2 SELENOF DDX3X SLC7A5 PPP4R2 CSNK1G3 MLEC LONP1 PKMYT1 STT3B PEF1 DDX11 SOCS5 ACAP2 NCAPH2 MCCC2 HMGXB3 PWP1 PPP2R3B HNRNPA2B1 GALNT10 ST3GAL1 H2AX NT5C3B KDELR2 METTL3 ARFGAP3 STIL VGLL3 FAM199X KRT80 KLF2 KIFAP3 LITAF AKAP12 TMEM131 C5orf22 PNP CD47 ITGA4 REV3L LAMC1 TPGS2 TAF13 SUCLG2 CLIC4 RPS6KA2 VEGFA DLAT TMED8 MPHOSPH6 SSH1 SLTM TMA16 HSP90AB1 TRIP13 NACC2 AGRN ODF2L FAM234A MYLK CDC23 DENND3 PODXL LDLR LYRM4 ADISSP APEH KCTD20 EFR3A COPA PCM1 CTTN BTBD1 MGLL ASAP1 IPO7 MYO9B DHRS7 ALKBH5 WDFY1 DDX55 FAM114A1 PCYT1A NDFIP2 TMEM185B INPP4B COLGALT1 RNF34 C9orf78 BCAR1 SNX29 WDR73 ABL1 NAV3 CDC16 PARP4 TOMM20 SHARPIN NABP2 CLCN7 MBD1 AP3S1 PSMB1 PRC1 NDUFA6 DDX6 SFRP1 METRN CD109 SURF4 KATNAL1 TMEM167A MPRIP ARHGEF28 USP36 FIRRM PKNOX1 SUCLA2 RNF141 COPS6 NACA XPO5 EIF2AK1 COX10 RIPOR1 HPS3 CALR VPS4A ADRB2 HMG20B THOC5 PLEKHA2 ADSS2 LINS1 PSMB4 STX2 KIAA1328 CAV2 XPOT HMGXB4 NOL11 NUDT19 SGMS2 PIK3C2A FYCO1 OPA1 SMC2 IMMT RECQL4 DDX18 DGKH PTCD3 EFHC1 ADD1 SCAMP2 MAD2L1 ZNF496 APC BIRC6 VKORC1 COX6C TSC1 CERS2 TRIO PBRM1 LOXL2 BRD2 DAG1 SNX9 DNTTIP2 HPS5 LRP1 HNRNPL LAMB2 GYG1 PNMA1 SCFD2 SP3 ABCD3 SEC14L1 PANX1 EHD2 KITLG NIP7 APIP AMZ2 TNPO3 GGH BSG NCAPD2 DCBLD2 TNKS CAND1 NOTCH1 TNFRSF1A PPP2R5E MBTPS1 KAT6A KCNN4 TAX1BP3 RIMOC1 PAK2 SOD1 SMU1 MTDH KIF1B PCMTD2 VTI1B PPFIA1 NLRP1 ATXN7L3B DOCK5 PM20D2 TMEM43 FYN PALLD NUP88 WDR55 UHMK1 CYP2U1 LEMD2 NDC80 CRYZ HUWE1 CCT2 CHSY1 FAM167A NUCKS1 DENR TBL2 OSGEP RFC2 RAB27A CPEB4 RBCK1 DAGLB PTPRF NUS1 CBX3 TRAPPC8 POLR2A ERRFI1 REX1BD DBNL NUP160 CDC27 IPO8 ANKRD52 TMEM41B PCSK7 ZFX FBXO7 PCNT MSH6 ME2 EDIL3 PHF10 ITFG1 NID2 RGS4 GSDME AKAP1 TLE5 HARS1 DDX56 TMEM242 AK6 EIF3J HSPA13 VAPB FARSA CBL G3BP2 GFPT1 GFER FGF5 KDELR1 THRAP3 TAF1B NEIL3 JAGN1 GNB4 ATP9A SRRM2 HIPK2 YLPM1 RFK PCNX4 PITHD1 MAML1 HNRNPUL1 DGUOK HADHB RBM5 RNF26 ATP6V0E1 NR3C1 SYNJ2 TAB2 ZFP91 MIDEAS ST13 PPP3CA STAU2 TSPO BAG5 BLTP3A FAR1 EPB41L2 CSNK2B CPNE3 EIF2B1 TMX4 DNAJC11 ZMIZ2 HSPG2 RASSF3 ANAPC11 ZFYVE21 MAPK14 ARL6IP1 UTP25 DVL2 DHX38 PIGQ CREG1 ADCY3 CYB5B PHF2 FNIP2 PDCD2 NUP188 F2R VPS41 MSRA CCND3 STK17B RNF187 CPNE1 PLEKHM1 ENPP1 CCDC92 SMC5 CFH RAB31 PXDN F3 ASCC3 DDI2 MICAL2 ACTB HLA-C PCGF3 PTPRB HACD3 ZMAT3 SP100 DKK3 TSPYL4 RIF1 CNOT1 OS9 CDC42EP4 UNC119B PAK1IP1 TPRKB GAMT NUP54 MVB12B PSMC5 RRM2 PVR TMEM123 EGFR AGAP1 STEAP3 SLC25A24 SIVA1 TMEM147 FPGS STRN4 TMED7 MGRN1 DSTYK TIMP1 CBX6 LSM8 DCP2 CDK6 TMEM109 VAPA ANP32E TARS1 CTSB ATP6V1E1 MZT2A CAD NARS1 SPATS2L TGM2 NUP155 NPLOC4 DIAPH3 RAB10 OXTR PPP1R15A TRPM7 F2RL2 BACE1 NADK LRRC8A APPL1 TARBP1 DTL POLE3 LGALS8 LRRC59 PSMG2 ATR TTPAL PIGO C12orf75 UGDH ROCK2 ZDHHC21 DPM2 CERKL GPAA1 REEP5 PAFAH1B2 DDX60L CORO1C HSBP1 TARDBP VPS39 DNM1L MFHAS1 SPECC1 QSOX2 ITGA2 WSB2 RASAL2 MUL1 DGKD RBM28 SLC30A5 SMPD4 POLR3F RCC1 LARP6 ATP10D PLXNB2 EIF5B ITPRID2 DPY19L1 FKBP9 BRAT1 NELFB RERE CERCAM KMT2C CAMK4 NLGN2 NEMP2 HNRNPH1 MEST WASF2 MAN2A1 HBEGF TMX2 GAS2L3 PDE1C CYBRD1 ATP11A TUG1 ABHD2 TMEM63A WDR18 GSPT1 ALDH7A1 RPN2 TGOLN2 ALDH1A3 SF3B4 TOMM70 TNIP1 SIRPA UBA52 CENATAC DGCR2 ELP2 ZBTB25 LAMA4 HLA-A PUM1 SRGAP2C MMADHC FZD4 CD276 CCDC88A LIN7C TRAM2 KNSTRN KANSL1 SNRNP48 HS2ST1 DAB2 POLK SENP2 SPTBN1 VIRMA MMS22L SSNA1 NAGK EPHA2 MORC2 NEMP1 FAT1 FKTN PTPRS PHACTR4 TTC3 CCT6A HHIP IQGAP1 COA1 ZNF83 LSS NT5E RPS25 HNRNPDL ILF3 FHL2 EFL1 SRSF3 NSUN4 PKM ZFHX4 NREP AKAP10 LRBA TUBGCP3 EPDR1 C1orf198 ELP5 MAPKAP1 ZNF268 VPS36 JAK1 ABCC1 COL4A1 CCNL2 PDHB MSRB3 TCERG1 EXOSC10 SELENOI KDSR TAF2 ITGA3 NSRP1 EHD3 DST PLPP2 NEDD4 SLC39A14 FEM1B TNS1 ZNF587 PAPSS1 AARS1 NOTCH2 DHX16 SUN1 RPL13A RRAS COMT DIS3L GDE1 VEZT FAM168A CTSC HELZ DPAGT1 AHNAK AURKB UBR2 FKBP4 TAPBP POLR2L ZNF580 IL13RA1 MYO1E ZNF593 COG4 HDAC7 NUP153 SEC23A ZDHHC17 TASOR FUCA2 XRCC5 ZKSCAN8 UACA OGFRL1 IBTK ATM ARNT2 SLC25A26 FSTL3 TMCO4 KLHL5 ARL6IP5 WDHD1 PRKD3 PSMD12 ADAMTSL1 UBASH3B PARVA GUCD1 POLR2E ABCC4 TTK CNN2 SNRPD3 RBBP8 PRPF19 PLPP3 FAM91A1 ANAPC2 MTCL1 PARP14 ZNF664 ADAMTS1 TPBG MEAK7 HSD17B4 ZNF146 DLGAP5 SEPTIN11 TMED4 DLG1 NSA2 SYNE2 BLVRA CYBC1 NDUFS1 GOLGB1 KIAA1549 CHAF1A AHSA1 CIT PNPO ELP1 WARS1 PYGO1 AFF1 CLPTM1 TOMM34 BCKDK EIF4G1 ZPR1 BYSL ACTR1B TELO2 ZFP36L1 COPS7A ZBTB38 KIF23 GSR UBXN6 TLN1 TAGLN MTCH2 SLC35F5 CEP85 ARMC1 APOBEC3B MBD2 ZNF460 PTK2 POM121 SLC38A1 PLEC XPO7 SKA3 LXN SLC3A2 EIF3F PLPBP CCM2 VAMP3 FASN PSMA7 B4GALT3 PRKCA PTPN14 ETS2 LMF2 WDR82 SLC11A2 PLXNA2 TUFT1 TCTA DLC1 RNMT NPEPPS VARS1 TEX261 TRAPPC6B ATAD2 ECHDC1 TMEM230 CDT1 SLC2A1 TMUB2 CNDP2 RBPJ DNAJC7 MET CREB3 RBMS3 MYO5A AXL COL8A1 SNX19 PMP22 CDC45 DUSP12 TRIM25 PTPRM UBAP2 MCUB CASP3 BBX ENAH SLC35B4 TRAPPC10 FBN1 RPS6KA4 MAPRE1 BACH1 TRAP1 ATP13A3 HABP4 SACS HADH SLC31A1 NUDT12 CHPF2 MCM2 MED13L INF2 SOX9 CEP192 MBOAT7 INTS8 MEPCE ZYX STK17A LETMD1 MDN1 SHISAL1 FLNC WNK1 B3GALT6 RPL27A EPHA5 FXYD5 PON2 MPDU1 MAN1A2 MYDGF IGF1R ATP2C1 ACD SUMF2 CAMKK2 SWAP70 PHTF2 CNPPD1 ATP6V0A2 LAMB1 LPP DHCR24 TBL1XR1 PPAT DICER1 CDCA4 POLR1G WDR6 PWP2 GNL3 IRF2BP2 MAGED2 RAB6A IGF2BP3 ANKRD28 ANKRD10 CHID1 S1PR3 HNRNPA0 VPS13A TCOF1 HSPH1 TNS3 VAMP2 AFF3 GTPBP3 PLOD1 STK38 CBR3 TOP2B CENPN MESD IGHMBP2 RRN3 FAT4 SUPT6H ANKRD27 ACSL3 ECT2 ENO2 KIAA1191 COTL1 DPYD MAGEF1 SH3BP4 BNC2 GATD1 DIDO1 ENTPD4 SLC9D1 MRPS27 EIF4A2 CARHSP1 NCAPG SLC15A4 PDE4DIP PPIA CALU ITGAV CKAP2L ALMS1 BTN3A2 PHC3 IFITM2 FDX1 XPO4 TGFBI AIRIM AAGAB SERINC1 SNX5 C19orf53 ZFYVE26 RPRD1A TMCO1 USP34 KPNA3 OGFOD3 USP24 DHX9 NEK6 ATIC DELE1 VPS26C TOP2A AK3 SF3B6 ELAC2 TK1 GLO1 TMEM259 TVP23B RC3H2 TBC1D20 UBR7 BIRC5 GPX4 IL6ST ZNF714 ANKRD50 SACM1L SEL1L WDR27 LASP1 AP3M2 CD99 SLC39A13 CDCA7L FBN2 ECE1 ZNF384 YWHAE CBX1 XRCC1 NUP107 CD44 P3H3 UBAP2L LSG1 SLC37A3 E2F1 PABPC1L ANLN BLTP1 BPNT2 RPRD2 UBAC2 PURB HMGN1 ZCCHC17 EXTL3 RFT1 DNAJC3 NAT10 FH LIF CDCA7 LTAP1 SMPD1 CHD1L HACD2 MOV10 SDC2 ERAP1 CENPI POLDIP3 FAM120A TXNDC15 ZWILCH CCNK GINM1 SETX TDP2 TRRAP GLT8D1 MCM3AP FLVCR1 DIMT1 RAB22A UNKL PCYOX1 FLOT2 RPL13 CYB5R3 NETO2 MAP4K5 TOR4A CANX MTMR10 WDR43 SUCLG1 RNF111 FBXO17 LARP4 LMTK2 TMEM70 GNAQ ARL16 FBXL18 NOL6 BCLAF1 ANTXR2 COPS3 MRPL34 SMAD3 DPYSL2 RFX7 SHKBP1 DDX1 PEX26 AKAP11 TRIM44 DRAM1 KRI1 TMTC3 DDIAS SGCB FECH ITGA6 RCBTB1 ARAP3 STT3A GLG1 ITPR3 GLB1 SECISBP2L LIMS1 VEPH1 IFRD1 PPARD PLRG1 AP2A2 FBXO9 TENM3 SCD5 QRICH1 PEX10 LGR4 KNL1 COL4A2 EML1 MAP2K2 KCTD10 ING5 GLE1 AIMP1 TCF12 ACP1 C14orf119 STK35 NTN4 TRIP12 POFUT2 C1QBP EIF1AX CDCA2 TSC22D1 RPL9 RAB35 RPAP1 DIP2B STAT3 LTBP4 SCRIB PGM3 ANXA2 ELAVL1 GPNMB RAC1 PSMG1 NIPA1 WWTR1 TMED2 CENPO PRRC2A DNAJA1 GPBP1L1 HEBP1 RNF185 RREB1 PHKB VARS2 GIT1 MAP2K1 UXS1 RPS28 EFCAB14 GPD1L TRIM26 MARCHF7 TRIM33 POLR2H UBE2J2 EIF1AD NASP SCARB2 UBN1 DHX57 UBQLN1 MLF2 HDLBP TRIM4 XRCC6 ARL2 ABCF2 SAAL1 RAB11FIP5 HSPA8 SMYD4 BCAP31 HADHA NMT1 RBM26 CCAR2 BNIP3L UTP4 DSCC1 LMNA EXO1 EML4 TNRC18 TAF7 NFIC IP6K1 DSP EPRS1 FAM20C CFAP97 GRPEL2 PPP1R13L PUF60 UBE2T ANXA1 ATMIN RUFY1 RNF114 PDXK SLC20A1 LSM14A ZNF76 PHIP RIN2 ADAR TBCD MMP2 NOMO1 HEXB MANBAL ABHD10 TPRG1L CHRDL1 AHR TRAPPC4 CPA4 TMEM9 NOP14 USP22 TBC1D9B PSMD13 SPG7 DDR1 GLIPR1 CANT1 ZFP36L2 CBX5 CRTAP TMEM245 KRR1 MRPL18 UCHL1 CHLSN SLC35E2B MON2 ETS1 SLC35D1 DDX39B CDAN1 MYO18A BCL2L13 QARS1 ZNF106 XAB2 WDR36 HDAC2 NAV2 TFRC RAB29 SLC38A12 STK24 PNN TUBA1A PGM1 PSME4 VRK1 FOSL1 KTN1 UQCR11 CAPN2 CMPK1 FN1 MIER1 PXDC1 QDPR SIX3 ATG9A GBE1 RER1 URGCP IPO9 TRAPPC2L MAPRE2 PAFAH1B1 XRRA1 EPS15 ABR EXOC4 RABL3 MME EEF2 YIPF5 TTLL12 MYH9 KDM3B EDEM1 TSEN34 CCT5 B4GALT5 LHFPL2 RHOBTB3 TEAD1 APMAP PRMT7 CDCA8 GTF2A1 LIMCH1 TPP1 CD99L2 AKIRIN1 MLXIP MAPK9 ZNF618 SH3BGRL3 TCP11L1 NCOR2 CSNK2A1 COMMD2 SEMA3A SPDL1 GIPC1 DROSHA TJP1 URI1 TIMELESS CMTM6 NUCB1 EVC APOL2 CDS2 UBC PRIM2 ELL2 RPS6KA3 SLCO3A1 NUDCD3 INPP1 NDUFB9 PPM1A TBL3 CRLF3 SPRED2 GPR176 EFHD2 PPP1CB PSMD2 FANCA ATP13A2 PDS5B ETV1 FSCN1 DSTN BAZ1B ILK TTC19 GTF2F2 SPEN ACTR10 PXMP2 ADAM19 RBM33 DSEL SMURF1 PFKM STK33 COX6B1 RPS6 POLE4 KMT2A MAPKAPK3 ATP2A2 ENTPD6 FKBP10 NUDT3 MICB SUPT16H SCP2 BRD9 FYTTD1 VPS13C RPS12 RTL6 DDX5 ALDH3A2 TPM3 PDLIM2 NKTR XPO1 AZIN1 LOX LMAN1 ALCAM GREM1 RRM2B TXN BLTP2 SDC3 ITPK1 CUL3 LMO7 TIMM17B RPS20 CMC2 CEP104 PLK2 ADI1 GPRC5A ARPP19 RAP1GAP2 DCAF17 FLCN ARHGAP29 LMNB1 ITGB8 CDCA5 COX7A2L FAM111A EDEM3 SMCHD1 SLC2A4RG CNOT6 KIRREL1 DNAJB6 SLC1A5 ARHGEF12 STAG1 CUX1 PPIP5K2 BHLHE40 TMEM131L MRPS6 UBE2Z DTX3L PREPL CDC6 MRPS10 TAOK1 SLC7A11 SENP6 KDM5B MTNAP1 ZC3HAV1 MYH10 TMPO ATRN PTBP1 BCAP29 UBR3

Column: 41467_2025_64688_MOESM5_ESM.xlsx-Informative_genes_hTERT-RPE1-Unnamed_4
Genes (1834): SLC35F6 CERCAM CMC2 MMP14 TFRC NFATC2IP BCKDK F2R NUP153 ZFP36L2 RER1 HNRNPUL1 NSFL1C SACS UTP20 APEH CTSC MRPL13 HABP4 ZMIZ2 PUM1 NSMCE1 ENAH AHR DHCR24 CMPK1 KDELR1 SPDL1 DTX3L MIER1 TTC19 GUCD1 HS2ST1 TLE5 MME ADGRL4 ATAD2 UXS1 CCBE1 NEMP2 MLLT6 LRBA SH2D5 EHD2 ATP13A2 PHIP SLC38A2 SUPT6H ITFG1 TMA16 ECT2 FYTTD1 VPS26C SRSF3 EPS8 USP34 RPS6KA3 PHF10 APIP TMEM107 CDYL2 CNN2 TAB2 FNIP2 LXN TOR1A LMAN1 CDAN1 TRIM25 CAB39 ANKRD10 PREPL PDPR TOR1B POFUT2 TSPYL4 RHNO1 CDC23 SMC5 SPTBN1 MAF1 SLC7A1 MTMR10 COLGALT1 STK24 SMIM13 GPRC5A SKA3 AHSA1 TMBIM6 PCYT1A XRCC6 IST1 BCAP29 CKAP2L TARBP1 MGAT5 DAD1 KPNA2 NR3C1 PLOD1 HOOK3 NTN4 ATP6V1E1 NUDT12 SMG6 TCF12 TOP2B NF2 QRICH1 TAF1B SLC7A5 XPO5 NIPSNAP2 PREX1 RAC1 CD44 PHF2 TPD52L2 TOMM70 RPP14 TMEM109 TASOR MELK CAPN2 NCEH1 IGF1R COX6B1 FAM111A ACP1 WDR43 RGS4 KCNN4 CORO1C BAZ1B CENPF CAV2 IGF2R SLC2A1 PSMB4 SRA1 CCT6A MRPL44 CACNA2D1 PRKD3 DKK3 TPM3 PANX1 SRPRA TSEN34 IPO7 NUP107 EIF2B1 WNK1 DSG2 SDC2 NT5C3B SEC14L1 SMCHD1 MYDGF AHNAK2 TBC1D16 STRN4 UBN1 LSS ZFYVE26 YWHAH ATMIN ZBTB38 PRRC2B ANKRD28 BRWD1 CCDC50 KLHL36 USP47 PTPRK CYBC1 ARHGAP11A CHPF2 G3BP2 ROCK2 ANXA2 KIAA1549 RBPJ EVI5 LAMB1 NADK UGGT1 ITGAV MARCKS GIPC1 WDHD1 UACA PRKAR1A DSTYK USP36 CFAP97 PPP1R15A POM121C NME1-NME2 STT3A PURB SLC38A1 NNT TBC1D2 CLOCK SHISAL1 RNF213 PSMC5 PLCG1 EIF3J SIX3 BSG NCS1 FSTL1 KMT2C SMURF1 B4GALT1 ACADM AFF1 AKAP12 FN1 ITGB8 NAT10 GJC1 EIF4G1 NEMP1 UQCRC2 PDLIM2 ASAP1 TEAD1 HMGA2 SSH1 SOD1 NUP50 NID2 PSMD12 ZNF460 MBTPS1 SLC15A4 TIMP1 ARHGEF40 TBL2 EPHA5 COTL1 RHOBTB3 PVR LMF2 PRPSAP1 WDR45B TRIP13 FBXL18 PRKCA POM121 HSD17B4 KNL1 DENND3 SIVA1 UBE2I DDX56 LHFPL2 TDP2 TRERF1 DGKH RPL9 CTTN SOX9 SLCO3A1 LCLAT1 TMEM43 YIPF5 MPDU1 ITGA1 FUS WASF2 KRR1 PAFAH1B1 ADISSP WDR18 EXOSC10 ANKRD52 RPS6KA4 SNW1 BACE1 MTOR BRD9 PNP GCSH FBXO7 NUP205 LGALS8 PYCR2 PPP2R5E ALKBH5 GNPDA1 SLC2A4RG DHX57 SWAP70 PHC3 ABCD3 FSCN1 PLXNB2 RBM33 DIMT1 B3GALT6 HSPA13 TTC3 TOR4A GYG1 VAMP2 LBR PSMG2 NCR3LG1 NIN RRM2 SCAMP2 CUL3 DHRS7 ATG9A POLR3F RBBP8 NCOR2 UGGT2 THRAP3 ARHGEF10 PSMB3 PPP2R5A RAB27A AKIRIN1 UBQLN1 STARD7 HADH WSB2 CREB3L2 MON2 NDUFB9 GPAA1 POLDIP3 UBAC1 HIPK2 ITGA4 COMT TRPM7 PEG10 LSM14A PLPBP NOL6 PLK2 KBTBD2 ATIC WDR36 CDT1 NUP160 ADCY3 ACAP2 MAPK14 POLK RIOK2 FAM199X TARDBP GPATCH2L CD99L2 LTBP4 TRAK1 CBX1 EDEM1 GTF2A1 TSC22D1 SACM1L EXOC4 NELFB TAGLN KATNAL1 GFM1 SNX5 FKBP1A RAP1GAP2 LRP1 FAM114A1 ENTPD4 RBM28 TMEM259 FPGS LGR4 TSR1 PM20D2 NIPA1 IP6K2 IPO9 ARNT2 NCAPD2 MAD2L1 GPBP1L1 NT5DC3 TK1 MSH6 SEC31A PCM1 CTSB EPHB4 MCUB UHRF1 LIMS1 LRRC8A E2F1 DDX1 HADHA TAPBP CD99 MBD2 ATG4B TRIM33 DDOST VPS4A ANTXR2 STK33 SGCB SMU1 MRPS27 SPATS2L MTDH RAB10 TMEM147 EPHA2 PPP3CA BYSL PWP1 SLC39A14 DNAJC7 ZNF587 SCD5 ST3GAL1 ELAVL1 XRRA1 RPA1 EFR3A GFER STAU2 KNSTRN LNPEP ARL16 CEP192 DAZAP2 CDS2 GRPEL2 P3H1 MAGED2 TMEM222 NASP ELP5 CITED2 FKBP10 PRPF4 OTUD4 COL8A1 LDHA CPNE1 RFX7 FOSL1 SLC37A3 FAM114A2 NUP155 VEPH1 ASPH CANX SSNA1 UNC119B MAN2B2 RBM26 TMED4 BCR MAPK9 DIXDC1 TMEM230 FDFT1 URI1 TJP1 RELN VAPA ZCCHC17 RIF1 SRGAP2C WDR6 OS9 CHRNB1 CDCA2 ENTPD6 UBR3 ARCN1 CEP85 NAA38 TYW3 PGM1 MZT2A STX2 IFT54 RBM15B CLMP SCO2 EXOC8 NDC80 SCFD2 CORO2B H4C3 ASB1 CNN3 SYNJ2 RFC2 PLEKHM1 RERE AMZ2 RETREG2 LTBP1 WDR82 GALNT7 CNP NCAPH2 NCBP3 NAV1 VKORC1 IVD TMF1 TLN1 SLC11A2 GATAD2B PDIA6 SGMS2 ACTN4 MUL1 PARP4 GIT1 FAT1 CMKLR2 HNRNPH1 SUCLA2 TMEM97 PUM3 DDX17 CCNL2 TPRKB USP24 CASP3 DELE1 LMNA GAMT MAPRE1 LRRC59 KRT10 SMYD4 MTCH2 HLA-C UTP4 CLCN7 SRRT ANXA1 BPNT2 FAM167A TAF9 GBE1 AIMP1 CYP2U1 CCT5 NEK6 SCRN1 UBE2R2 SDC3 SAR1B HEXB NKTR FECH PSRC1 TMEM123 REEP5 MSRB3 ZYG11B ADI1 HSP90AB1 MAN2A1 EIF1AX FAM120AOS PFKM UBASH3B CCDC86 SERPINB6 PCNT NAT9 UBR2 RAB22A HJURP CSNK2A1 FAM168A ASPM MAGED1 KDM5A TPT1 MOV10 BHLHE40 PTPRM FDX1 RIPOR1 LETMD1 PDHB EVA1A TIMELESS NARS1 FOXJ3 VEGFA SP100 SPEN CD109 IGHMBP2 LMO7 PPP2R3B SLX9 MANBAL PPIA DDX39B SHARPIN PGM2L1 PSMB7 TPBG KIAA1191 PAM PLXNA2 DPM2 PDXK ZKSCAN8 ZNF496 PNO1 BUD23 ZNF593 RFT1 NDUFA6 AHNAK DIAPH1 GSDME KDSR DCP2 ZNF76 ARFGAP3 HUWE1 UBE2J2 HNRNPA2B1 GNL3 EML4 GMPS URGCP RPL13A NAV3 DPYD TSC1 PSMB1 APMAP INTS11 RABL6 CCDC92 KDELR2 ALDH7A1 IBTK GUF1 H2AX BIRC5 TAF2 ITPK1 OBSL1 ILK TRIP6 CHLSN MLEC CEP104 UBB PYGO1 SNRPD3 RPS28 ATP11A TUBA1A H6PD WNT5A PCSK7 S1PR3 ZFHX4 EVC FLCN CCHCR1 DICER1 MYO1B LPAR1 FAF2 C6orf89 DHX38 SMC2 FARSA EPB41L2 RNF114 MYO5A TGOLN2 CMTM6 FIRRM EHD4 PMP22 LRRC47 VEZT NETO2 SUN1 MTCL1 SMPD4 ARHGEF12 VPS39 HADHB HHIP ACSL3 ODF2L KDM3B LIF MYLK DCBLD1 ZWILCH CAV1 ST13 RASAL2 PTBP1 COMMD2 UQCR11 PKNOX1 BTBD2 TBCD MAP2K1 RUFY1 MEST PABPC1L WDR73 VAMP3 MVB12B GLO1 SLC25A46 ARHGEF28 XPO7 RCBTB1 HDAC7 MDN1 TMPO FAM234A MET STAT3 PAPSS1 DSEL DDI2 CALU HSBP1 AARS1 NT5E REX1BD ABCC1 PCGF3 CAPRIN2 PPARD AFG2A RNF26 STK35 EFHD2 ANAPC2 OSGEP RPL27A XPO4 GLIPR1 KTN1 XRCC5 TPRA1 FRMD6 DYNLL2 RPS16 TMTC3 XPOT MR1 ADSS2 EIF1AD NACA UGDH AMIGO2 NLGN2 THOC5 FASN EIF4A2 CNOT6 VCAN SCARB2 TENM3 TNPO2 UTP25 MRPS2 STX16 MMS22L POLR1G TRAPPC8 ZNF146 TRNT1 ACTR2 PPP4R2 FH FBXO17 CBR3 MICB KDM2B YLPM1 CERK NAV2 TMEM167A CCDC88A TMEM131L OSBPL3 EEF2 DAB2 CHD2 HDLBP TCTA REV3L ECE1 UBA52 CHAF1A UCHL1 DLG1 TPGS2 NINJ1 DDX60L PKM TCERG1 CCND3 RTCB DOCK10 NOP14 NUCB2 NOTCH2 PFAS HSPH1 ZDHHC17 ILF3 MANBA EHD3 AFF3 STK17B ENO2 RNF111 CDK6 HPS5 ZNF451 RAB2A SEC24B EIF2AK1 LDLR GSPT1 ASCC3 TOPBP1 ATR GPX4 CENPN PLRG1 ZC3HAV1 ZYX ANAPC11 FAT4 FARP1 CBX6 FLNC DDX18 ANXA6 SPRED2 XPO6 KLHL23 REST ALMS1 TPRG1L LIMCH1 OGDH NUS1 MRPL35 C1QBP PICALM DVL2 PSMD3 MFHAS1 KRT80 SH3BP4 INTS8 TMEM41B NDUFV3 LPP ELK3 PHACTR4 OGFRL1 TAF7 LOXL2 CAST PPP4R1 ATM TTPAL TMEM9 MRTO4 MYH10 DNAJC11 XPO1 RFC1 IP6K1 SMAD3 MAPK1IP1L ARHGAP29 MEPCE SART3 ARL6IP1 PRRC2A AGAP1 AKT1 SLC31A1 SF3B4 NDUFS1 SLC7A11 SNX29 TNS3 MYO19 WWTR1 KIF14 CCAR2 TMX2 GPD1L MED13L DLST GGH LTAP1 F3 FYN APPL1 COPA C1orf198 CENPO PER3 ZNF664 IQGAP1 TRAPPC2L PLPP2 TNS1 AXL GAPVD1 EIF4E2 ZNF317 ZFYVE21 NAGK FBXL4 UBE2L3 ELL2 PPP1CB ORMDL1 KCTD10 SCAF11 EPDR1 ENPP1 GNAQ TXNDC15 BIRC6 F2RL2 EML1 TOP2A VPS13C STK38 MGRN1 ABHD10 ZNF142 NUP54 RRAS CHD1L RPAP1 KPNA3 ELAC2 KIFAP3 HACD2 DNMT1 TMEM44 ZNF106 ABCF2 ABL1 AKAP11 C5orf22 FBXO9 SMTN DGCR2 HDAC3 FLVCR1 MRPS10 TPP1 EXTL3 PPAT DPY19L1 LITAF NPLOC4 ZNF714 RPS12 WDR27 FLOT2 VAPB GUK1 MCM5 MLF2 HBEGF SFRP1 TAX1BP3 DHX16 ZFP91 ABHD2 MAST2 SOCS5 RPS25 ATP9A TAOK1 RC3H2 PSMD13 TTK CDK5RAP3 SRGAP2 NREP TGM2 BTBD7 KIAA1549L DGUOK TUFT1 ETS1 CDCA7L SEL1L TES CPEB4 ANKRD50 POLR1D CAMK4 KIRREL1 NLN TMCO1 CERS2 DLAT LAMB2 CPA4 UBAP2 PEX10 USP40 BLVRA TXN WLS SLC20A1 BARD1 CLPTM1 RASSF3 SLC35B4 BTBD1 MCM2 HMG20B H2AZ2 PDCD6IP ADD1 GAS2L3 CDC27 MICAL2 BRAT1 TCF19 ARHGAP11B TCTN2 ZNF580 NUP188 MCC MYO18A DYNC1LI2 KLHL5 SENP6 BCLAF1 SENP2 PSME4 CCP110 RAB6A HSPA8 DAG1 MAP4K5 FEM1B METTL3 TVP23B UBAC2 PNN PBRM1 PHLDB2 AKAP9 XAB2 RBCK1 CD276 ANKRD27 MAP3K2 MPRIP CRLF3 SP3 BBX NUDT19 DDR1 ATP6V0E1 COPS3 TIMM17B WDR55 NSUN4 TEX261 AGO2 TMEM242 MSRA PKP2 NXF1 ZFP36L1 FGF2 RABL3 PPFIA1 RTF2 NR1D2 RNF141 POLE TBL1XR1 RPL13 AP2A1 NPEPPS SOAT1 KMT2A ISCA1 HEBP1 PPM1A SUCLG2 FANCA TOMM20 DCAF12 MPHOSPH6 UBC DNAJA1 TNFRSF10D LPCAT2 UBE2Z USP22 MFAP3 POP4 MRPL19 MRPS26 DAP3 TNIP1 TNPO3 CSNK1G3 ACTR1B C11orf24 CNPPD1 SPG7 ATP8B1 SLC41A1 LAMP2 CUL4A SNX9 VARS1 KANSL1 DLGAP5 AP3S1 MTNAP1 FMNL2 GALNT10 ARAP3 TAF13 PARP1 PHKB TRAM2 SLC35F5 TMED8 TOMM34 UHMK1 DTYMK MRPL18 PDE1C KIF23 ACTB CPNE3 CYB5R3 CARHSP1 CDC42EP3 NIP7 SLC39A13 CDCA4 SERINC1 TBC1D9B RPSA GOLGB1 MIDEAS SURF4 PCNX4 LASP1 DAP FKBP4 SMG7 BCAP31 P3H3 ATP2A2 LARP4 SLC25A26 SLC30A5 NUCKS1 BRI3BP PRIM2 PPIP5K2 EPHX1 LEMD2 NCAPG RTL6 EIF3L LONP1 SNX19 CDC45 B4GALT5 LIMD1 BTN3A2 DDX5 DPYSL3 STT3B PSMA7 POLR2H AURKB KIAA2013 DPAGT1 CDCA7 WARS1 PRPF19 WSB1 PHTF2 ATXN7L3B DCBLD2 PIGG PRC1 EIF3F UBAP2L CCDC93 RNPEP TMEM185B SETX CANT1 CSNK2B SLC25A38 TMED7 PSMG1 E2F7 FAM91A1 PSMF1 NABP2 ITGA6 QDPR AKAP1 COX7A2L LAMA4 PLEKHA2 NUBP2 WDFY1 C9orf78 TMUB2 CHML SLC35E2B NDST1 STK17A CKAP4 RPRD1A SRRM2 POLE3 APOL2 RIMOC1 QSOX1 ATAD5 SELENOI STAG1 PIK3C2A SFT2D1 OGFOD1 TAP2 PSMA4 BLTP1 SEC23A COL4A2 RAB29 PEF1 DROSHA ARPP19 FSTL3 SLC35D1 TMED2 USP19 UGCG TMCO4 NIPAL3 TRIM44 IL6ST NOL11 DUSP12 CPOX CHPF BLTP2 CENPI ABR BNC2 ECI2 GSR ING5 CDC42EP4 GLT8D1 POGLUT3 KLHDC10 PLEC SNRNP48 CNDP2 RTF1 TMX4 PALLD AK3 MRPL34 NFIC UBR7 TMEM245 DPYSL2 YWHAE RRN3 MTG2 SCYL1 FKBP9 DNAJB6 FBN1 ERBIN MEAF6 ECHDC1 DHX9 AZIN1 NSRP1 C14orf119 OPA1 LINS1 TUBB KDM5B C19orf53 POLE4 MPDZ TBC1D20 PTPRS SNAPIN APC CREB3 TRPC1 BRD2 CCPG1 NFAT5 NOMO1 CDC16 NUCB1 IRF2BP2 TEX10 PODXL PXMP2 ATRN NEDD4 USP9X GTF3A TNFRSF1A RAVER1 PIGQ HGS MLXIP SAMM50 SYNM DNAAF5 CRYZ UBXN6 CAND1 ZDHHC21 KLF2 VPS36 ATP6V1C1 GINM1 SEC22C MAML1 SLFN5 ZNF83 ANKIB1 ARHGAP23 C12orf75 ELP2 DSCC1 HSPG2 RANGAP1 LAMC1 SHKBP1 DNAJC13 PITHD1 RPRD2 JAGN1 TUG1 EIF2S3 RPS6 ME2 PIP4K2B IMMT MRS2 CRTAP KLHL21 COL4A1 TDRP TRIO ETAA1 SLC25A24 SLC35A4 COPS7A SCRIB OGFOD3 MAP3K20 VTI1B NUDT3 KIAA1328 RPL7L1 FZD4 TRAPPC6B IFRD1 ZNF384 POLRMT PPP1R13L PRMT7 ERI1 TLK1 TRIP12 DTL RFK LMNB1 RABEP1 CDCA5 CNTROB TTC21B PARP14 SLC8A1 DENR EGFR FANCI EXOSC8 CCNK EPRS1 ELP1 PKMYT1 NEIL3 TRAPPC10 HEATR1 ARL6IP5 HPS3 FBN2 TRAPPC4 AGRN MGLL VARS2 RAB35 TELO2 INF2 RNF187 LOX BAG5 GLG1 GLE1 NACC2 SPECC1 MMP2 AFAP1 ATP10D HMGXB3 LIN7C FUCA2 HLA-B SAAL1 SH3BGRL3 TNRC18 CSPG4 ARSB FGF5 PLCD3 VPS13A TUBGCP3 GREM1 APOBEC3B RNF34 MRPS6 SLC38A12 NPDC1 RPTOR DDIAS BLVRB PAFAH1B2 STEAP3 UNKL RBM5 NOM1 AP2A2 MMADHC DCPS DNTTIP2 ATG2B TMEM131 BACH1 NEK4 LMTK2 PARVA COA1 FKTN CFH ACD PIGO KRI1 NLRP1 NUDCD3 DNM1L DGKD LARP6 LYRM4 COX6C MAGEF1 QSOX2 YY1 BTBD6 CBL TGFBRAP1 CBX5 ADAMTSL1 ALDH3A2 GTPBP3 ABCC4 TRIM26 BCAR1 PXDC1 EDIL3 MBD1 PEX26 KAT6A PTPRB PLPP3 B4GALT3 MAP2K2 PLXND1 ARL2 COPS6 EMP2 LSG1 LYRM7 STAT6 DIP2B OXTR XRCC1 FASTKD4 CERKL MRPL58 ARHGAP1 FHL2 DLC1 HMGXB4 CDC6 BDP1 RPN2 MANEA SIRPA PRKDC SPOCK1 SPOUT1 SLC44A2 ELOVL6 NUDT21 RPAIN ATP2B4 RNMT DDX3X NDFIP2 FLII BNIP3L STIL MYO1E ITPR3 COG4 CREG1 MYH9 MESD PXDN CALR KIF1B FAM120A TCP11L1 HACD3 HDAC2 RPS20 SNRNP40 ITGA11 SECISBP2L TRAP1 NSA2 ACTR10 EXO1 COX10 AHCTF1 PKP4 PCNA EFCAB14 PTPRF CHRAC1 RAD54L MAPRE2 LANCL1 DRAM1 BLTP3A ATP1B3 ZBTB25 HUS1 SF3B6 CDH6 NBPF15 VGLL3 MAP4 MACF1 NOTCH1 CUX1 PGM3 RRM2B IL13RA1 RCC1 TRIP10 GNB4 ANLN PNMA1 PUF60 SFT2D2 ITGA2 VANGL1 EFEMP1 MBOAT7 RCOR1 PSMD2 EDEM3 STXBP5 GLB1 NMNAT2 VPS41 RPS6KA2 RNF185 CREBBP CCT2 HLA-A URB2 SUPT16H POLR2L POLR2A ITGA3 TARS1 CDCA8 CD47 IFITM2 RIN2 ADAMTS1 ZFX ADAM19 GTF2F2 ATP6V0A2 PTCD3 DIAPH3 CCM2 NOP53 TSPO MED24 TMEM70 ATP13A3 CHRDL1 MAPKAPK3 KCTD20 PDE4DIP ARMC1 CHSY1 JAK1 VIRMA LRPPRC TBC1D4 MDM4 POLR2E SCN9A PGM2 MEAK7 PSMB6 MATN2 LAPTM4B FAM20C SF3A3 KITLG METRN ETV1 PTPN14 INPP4B SLTM DDA1 RBBP5 AIRIM ADAR SMPD1 RAB31 MPZL1 FAR1 BCL2L13 ARHGAP35 DSTN ANP32E GPNMB MORC2 PON2 CBX3 SLC3A2 AKAP10 ZNF618 CNOT1 TGFBI SRPX PWP2 GATD1 ADRB2 HIGD1A GDE1 RBM6 PDS5B NMT1 AP3M2 PAK2 HLTF TMEM132A TMEM63A UBE2T MAPKAP1 PNPT1 PAK1IP1 MPC1 DDR2 CENATAC PPP4R3B WWP2 NPC1 EIF5B DHX37 LIG1 PIEZO1 EPS15 RAB11FIP5 CLIC4 ETS2 MYO9B HNRNPL SLC9D1 PCMTD2 NQO1 SYNE2 BOD1L1 HNRNPDL DDX55 TSPAN17 GTF3C4 ALDH1A3 TNKS CHID1 LRRC58 ERAP1 AAGAB MCM3AP FXYD5 TRIM4 HMGN1 SPRY2 ALCAM RECQL4 MAN1A2 PCYOX1 ATP6V1A RREB1 TBL3 GFPT1 CLINT1 UBE3B ERRFI1 DCAF17 GPR176 SEMA3A SUMF2 SLC1A5 PLCXD1 ACTR3 TTLL12 RAP2A DOCK5 ALDH1B1 PNPO CYB5B EFHC1 BUB1B TACC1 CAD CIT SMG9 TCOF1 YARS1 ZPR1 RFWD3 SQSTM1 DIS3L DST PDCD2 DYRK1A DAGLB NUP88 DIDO1 HARS1 TRRAP CYBRD1 DDX6 DBNL ZMAT3 ITPRID2 HELZ GBP1 HNRNPA0 FYCO1 FGFRL1 RBMS3 SUCLG1 DNAJC3 IGF2BP3 MCCC2 ZNF268 VRK1 DDX11 SCP2 INPP1 ATP2C1 CAMKK2 IPO8 UTP15 PTK2 DSP

Column: 41467_2025_64688_MOESM5_ESM.xlsx-Monoallelic_genes_RPE1-Haplotype-specific_informative_genes_from_hTERT-RPE1_identified_as_monoallelically_expressed_through_scRR-seq; 41467_2025_64688_MOESM5_ESM.xlsx-Monoallelic_genes_RPE1-Unnamed_4
Genes (33): PRIM2 TGFBI GREM1 EPDR1 MAGED1 MEST RPS6KA3 CENPI TIMM17B MAGED2 OXTR CD99L2 SRPX UBB CBX3 FAM199X PLPP2 BCAP31 TIMP1 BCLAF1 AP3S1 TNFRSF10D CD99 IL13RA1 LTBP1 ZNF664 KIAA1328 CSPG4 EIF2S3 CHRDL1 PTPRB IFITM2 HNRNPL

Column: 41467_2025_64688_MOESM5_ESM.xlsx-Informative_X-linked_genes_RPE1-Haplotype-specific_informative_X-linked_genes_from_hTERT-RPE1_identified_by_scRR-seq; 41467_2025_64688_MOESM5_ESM.xlsx-Informative_X-linked_genes_RPE1-Unnamed_4; 41467_2025_64688_MOESM10_ESM.xlsx-Figure_4b-Unnamed_1; 41467_2025_64688_MOESM10_ESM.xlsx-Figure_4b-Unnamed_3
Genes (22): MAGED1 BCAP31 PPP2R3B CD99L2 USP9X EIF2S3 FAM199X SRPX RPS6KA3 DDX3X TIMM17B MAGED2 EIF1AX CENPI LAMP2 CD99 CHRDL1 TIMP1 HUWE1 ZFX PLCXD1 IL13RA1

Column: 41467_2025_64688_MOESM10_ESM.xlsx-Figure_4c-Unnamed_1; 41467_2025_64688_MOESM10_ESM.xlsx-Figure_4c-Unnamed_3
Genes (6): MEST DNMT1 MCM5 PRIM2 IGF2R PEG10
